Paper: PMC3544840
Gene lists read by software from the paper's tables and supplementary files (Rummagene). Names were converted to human gene symbols, whatever the organism studied; row order is not kept.

Column: pone.0052184.pdf-2-Unnamed_2
Genes (22): CNFN, BMP7, TDRD5, PADI1, SAMD9, RAET1E, ZNF185, KLK6, NEBL, CRCT1, LRRC14, SDR9C7, ATG9B, ASPG, FAM111B, PLA2G3, ANXA9, PRRG4, CLIC3, TMPRSS11F, TMPRSS11D, PSAT1

Column: pone.0052184.pdf-2-Unnamed_8
Genes (28): IL27, SMARCA1, MTURN, TEK, TXLNB, MAB21L2, ADAMTS9, PRSS36, PLB1, KLF2, ADCYAP1, ADD2, SETBP1, ACVRL1, GJA4, TIMP1, IL3RA, DAZL, ZFP36, DMD, KIRREL2, ENPP6, CTSG, PROK2, ECSCR, MCAT, VWDE, SLC2A14
